Paper: PMC7108248
Source: Rummagene, which extracts columns of genes from supplementary tables. Genes are given as human symbols even where the study used another organism, and not in the table's order.

Column: main.nxml--Sensor
Caption: made by many groups to identify DNA sensors, and several candidates are listed in **Table 1**  Mechanisms of cytosolic DNA sensingTLR9DAIAIM2NLRP3RNA Pol IIIMITAIFI16DDX41LSm14AcGAS
Genes (7): IFI16, AIM2, TLR9, ZBP1, STING1, DDX41, NLRP3
